Paper: PMC3922845
Source: Rummagene, which extracts columns of genes from supplementary tables. Genes are given as human symbols even where the study used another organism, and not in the table's order.

Column: 1471-2164-14-921.nxml--Fertility-related_gene; 1471-2164-14-921-S2.xlsx-Table_S2-Gene
Caption: We analyzed the three genomic regions spanned by BACs CH8**2**  Fluorescence In Situ Hybridization results on sperm cells (S-FISH) and lymphocytes from 6 samplesGeneDNM2SOX8TEKT1DBYUSP9Y
Genes (21): USP9Y, MBOAT1, SOX8, CATSPER2, KITLG, DNM2, AMH, TEKT1, SOX9, AMELX, DDX3Y, AKAP3, AURKC, DAZ1, UTY, SPATA16, TSPY1, BRCA2, DNAH11, SF1, AMHR2

Column: 1471-2164-14-921.nxml--Unnamed_0
Caption: We analyzed the three genomic regions spanned by BACs CH8**2**  Fluorescence In Situ Hybridization results on sperm cells (S-FISH) and lymphocytes from 6 samplesGeneDNM2SOX8TEKT1DBYUSP9Y
Genes (5): SOX8, TEKT1, USP9Y, DDX3Y, DNM2

Column: 1471-2164-14-921-S6.xlsx-Table_S4-Genes_included_RefSeq; 1471-2164-14-921-S5.xlsx-Table_S4-Genes_included_RefSeq
Caption: sperm motility, however they may be predictive of some forms of human male infertility [3**6**]  Additional file 6: Table S5Genes included in the three BAC probes selected for duplication analysis in sperm cells. Biological processes and molecular functions of each gene were retrieved on The Gene Ontology database (http://amigo.geneontology.org). In bold, genes playing crucial roles in male fertility and reproductive phenotypes; in italic, genes included only partially in the probe  Click here for file
Genes (16): TMED1, TEKT1, DNM2, AXIN1, CACNA1H, CARM1, SLC13A5, ILF3, SOX10, QTRT1, SOX8, YIPF2, TXNDC17, LMF1, MED31, PITPNM3
